Gene lists read by software from the paper's tables and supplementary files (Rummagene). Names were converted to human gene symbols, whatever the organism studied; row order is not kept.

Genes (6): CD33, TACSTD2, CD19, TNFRSF8, ERBB2, CD22
Column: antibodies-11-00078.pdf-2-Unnamed_2

Paper: PMC9774242
